Paper: PMC11742712
Gene lists read by software from the paper's tables and supplementary files (Rummagene). Names were converted to human gene symbols, whatever the organism studied; row order is not kept.

Column: 41598_2024_Article_77870.nxml-Table_2-Minor_allele
Genes (17): LTBP1, BRINP2, CDIN1, CSMD1, HR, NRIP1, STEAP1B, TLE1, ACTR2, TBXT, DERL1, DSCAM, CDC42BPA, ELOVL6, DNAH17, PITPNC1, TNFRSF19
